Source: Rummagene, which extracts columns of genes from supplementary tables. Genes are given as human symbols even where the study used another organism, and not in the table's order.

Genes (8): TNFRSF8 ERBB2 MET CD22 TACSTD2 CD19 TNFRSF17 CD33
Column: v1.xml-Table_1-Target

Paper: PMC13511638
